Paper: PMC7414858 (part 12 of 15)
Gene lists read by software from the paper's tables and supplementary files (Rummagene). Names were converted to human gene symbols, whatever the organism studied; row order is not kept.

Column: 41467_2020_17405_MOESM6_ESM.xlsx-Gene_BN-Unnamed_1
Caption: The GCN was comprised of 24,865 genes and 29 modules (Fig. 1b, Supplementary Data **3**)  Supplementary Data 3
Genes (2340): A2M, A2ML1, AACS, AARS1, AARS2, AASS, ABCB1, ABCC2, ABCC9, ABHD11, ABHD12, ABHD14A, ABHD14A-ACY1, ABHD17A, ABL1, ABLIM1, ABLIM3, ABRAXAS1, ACAA2, ACACB, ACAD8, ACAD9, ACADM, ACADS, ACADSB, ACADVL, ACAT1, ACAT2, ACBD7, ACCS, ACER3, ACHE, ACIN1, ACKR5, ACLY, ACO2, ACOT2, ACOT7, ACP1, ACP2, ACP4, ACSL3, ACSL4, ACSL5, ACSM5, ACSS1, ACTB, ACTG1, ACTL6B, ACTN1, ACTN2, ACTN3, ACTR1B, ACVR1B, ADA2, ADAM11, ADAM33, ADAMTS2, ADAMTS8, ADAMTSL3, ADAR, ADCY1, ADCY10, ADCY3, ADCY4, ADCY5, ADCY6, ADCY7, ADCY9, ADCYAP1, ADCYAP1R1, ADD2, ADD3, ADGRF5, ADH5, ADI1, ADPRM, ADSS2, AFDN, AFF1, AFF4, AFMID, AGK, AGL, AGPAT1, AGPAT3, AGPAT5, AHCTF1, AHCYL1, AHNAK, AHNAK2, AHSA1, AK2, AK5, AK8, AK9, AKAP19, AKAP7, AKIRIN2, AKR1C1, AKT1, AKT1S1, AKT2, AKT3, ALAD, ALDH18A1, ALDH2, ALDH3B1, ALDH6A1, ALDH9A1, ALDOA, ALDOC, ALG1, ALKBH6, ALOX5, ALX4, ALYREF, AMD1, AMOT, AMT, AMY2B, ANAPC11, ANGPT1, ANK2, ANK3, ANKFY1, ANKH, ANKRD24, ANKRD36B, ANTXR1, ANXA11, ANXA3, AOC2, AOX1, AP2A1, AP2A2, AP2B1, AP2M1, AP2S1, APAF1, APBA2, APBB1, APC2, APEH, APMAP, ARAP3, AREL1, ARF1, ARFGAP3, ARFRP1, ARG2, ARHGAP15, ARHGAP22, ARHGAP26, ARHGAP32, ARHGAP35, ARHGAP42, ARHGAP44, ARHGAP5, ARHGDIA, ARHGDIB, ARHGDIG, ARHGEF1, ARHGEF11, ARHGEF12, ARHGEF2, ARHGEF25, ARHGEF7, ARK2C, ARL4D, ARL6IP4, ARL6IP6, ARMCX4, ARNT2, ARPC1B, ARPC2, ARPC4, ARPC5L, ARRB1, ARRB2, ARSK, ARVCF, ASB13, ASCC1, ASH1L, ASIC2, ASL, ASNS, ASPA, ASPHD1, ASPHD2, ASTN1, ASXL1, ASXL2, ATCAY, ATF2, ATF4, ATF6B, ATIC, ATL3, ATM, ATP10D, ATP11C, ATP1A1, ATP1A2, ATP1A3, ATP1B1, ATP1B2, ATP2A1, ATP2A2, ATP2B2, ATP2B3, ATP5MF, ATP5MF-PTCD1, ATP5PD, ATP6V0B, ATP6V0D1, ATP6V0E1, ATP6V0E2, ATP6V1B1, ATP9B, ATPSCKMT, AXIN1, AXIN2, B3GALNT2, B3GALT2, B3GLCT, B4GALNT1, B4GALT1, BABAM1, BABAM2, BAD, BAIAP2, BAZ1A, BBOX1, BBS2, BCAR1, BCAS4, BCAT1, BCAT2, BCHE, BCKDHB, BCL2L1, BCO2, BDH1, BECN1, BEGAIN, BEND5, BEX3, BEX4, BEX5, BHMT, BICRAL, BIRC2, BLOC1S1, BMP2K, BMPR1A, BMPR1B, BMPR2, BNIP2, BNIP3, BOLA3, BORCS8, BORCS8-MEF2B, BPIFB1, BPNT2, BPTF, BRAF, BRCA1, BRD7, BRINP2, BRSK1, BTG1, BTG3, BTK, BTN3A2, BTN3A3, BUD23, C18orf54, C1orf122, C1orf21, C2CD2, C2CD4C, C2orf15, C4A, C4B, C5, C9orf85, CA11, CA4, CA5B, CACNA1E, CACNB1, CAD, CALM1, CALM2, CALY, CAMK1D, CAMK2B, CAMK2D, CAMK4, CAMSAP1, CAPN7, CARD8, CARM1, CARNS1, CASC3, CASP1, CASP2, CAT, CAV1, CBFB, CBL, CBLB, CBR1, CBR3, CBS, CBX5, CC2D2A, CCDC117, CCDC121, CCDC18, CCDC184, CCDC50, CCDC51, CCDC6, CCDC7, CCDC71, CCDC88A, CCM2, CCNA2, CCND1, CCNL1, CCR1, CCR10, CCSER1, CD2AP, CD302, CD34, CD38, CD4, CD5, CD58, CD59, CDC14A, CDC25B, CDC25C, CDC37, CDC42, CDH2, CDIPT, CDK2AP1, CDK5, CDK5R1, CDKN1A, CDKN1C, CDKN2A, CDKN2D, CDYL, CEBPA, CEBPG, CEL, CELF2, CEP162, CEP192, CEP85L, CEP95, CEPT1, CERK, CERS1, CERS2, CERS3, CERS6, CES2, CES4A, CFAP46, CFAP47, CFAP54, CFAP70, CFL1, CFL2, CFLAR, CGN, CGREF1, CHD8, CHID1, CHKB, CHLSN, CHMP2A, CHORDC1, CHPT1, CHRM1, CHRNB2, CHST2, CILK1, CKMT1B, CLASP1, CLCC1, CLDN11, CLDN12, CLDN16, CLDN22, CLDN5, CLEC2D, CLEC2L, CLIC4, CLPB, CLSTN1, CLSTN2, CLSTN3, CLTB, CLTC, CMPK1, CMTM4, CMTR1, CNDP1, CNDP2, CNN3, CNOT1, CNOT4, CNOT6, CNOT8, CNPY2, CNTFR, CNTNAP1, COBL, COL11A2, COL24A1, COL26A1, COL4A6, COL5A1, COL5A2, COLEC11, COMT, COPG2, COPS9, COQ4, COX20, COX4I1, COX5B, COX6A1, COX8A, CPAP, CPEB1, CPLX2, CPNE3, CPOX, CPQ, CPT1B, CPT1C, CRACDL, CREB1, CREB5, CREBBP, CREM, CRH, CRHR1, CRK, CRMP1, CRTAC1, CRTC1, CRTC3, CS, CSAD, CSF1R, CSF2RB, CSF3R, CSNK1A1, CSNK1D, CSNK1E, CSTPP1, CTBS, CTNNA1, CTNNA2, CTNNA3, CTNNB1, CTNNBIP1, CTPS2, CTSD, CUEDC2, CUTA, CX3CR1, CXCL12, CXCR2, CXCR4, CXXC4, CXXC5, CYB561D1, CYBRD1, CYC1, CYCS, CYFIP2, CYLD, CYP27A1, CYP2A6, CYP2U1, CYP3A4, CYP3A5, CYP3A7, CYP46A1, CYP51A1, CYP7B1, CYTH2, CYTH4, DAAM2, DAG1, DAO, DAPK1, DAPK3, DARS1, DAZAP1, DCAF1, DCAF11, DCAF7, DCK, DCN, DCX, DDB1, DDI2, DDO, DDOST, DDT, DDTL, DDX39B, DDX60, DDX60L, DFFA, DGAT1, DGKA, DGKB, DGKE, DGKH, DGKI, DGKQ, DGKZ, DHRS1, DHRS11, DHRS4L2, DIABLO, DIAPH1, DIAPH2, DIAPH3, DIMT1, DIPK1B, DLAT, DLD, DLG1, DLG4, DLGAP1, DLX1, DMD, DNA2, DNAAF11, DNAH9, DNAJA1, DNAJC3, DNAJC5, DNM1, DNMT1, DNMT3A, DOC2A, DOCK1, DOCK2, DOCK3, DOCK7, DOT1L, DPH2, DPH3, DPM2, DPYD, DPYSL3, DRAP1, DRC5, DRD1, DRD2, DRP2, DTD1, DUSP19, DUSP22, DUSP4, DUSP6, DVL1, DVL2, DYSF, EAF1, EARS2, EBNA1BP2, ECHDC1, ECI2, ECM2, ECSIT, EDF1, EDNRB, EEF1A1, EEF1AKMT1, EEF2, EFCAB13, EFCAB14, EFEMP1, EFNA1, EFNA5, EFNB2, EFNB3, EGFL7, EGFR, EHD3, EHMT1, EHMT2, EIF1AX, EIF1AY, EIF1B, EIF2AK3, EIF2B5, EIF2S1, EIF2S2, EIF2S3, EIF3A, EIF3C, EIF3E, EIF3G, EIF3I, EIF3J, EIF3K, EIF4A1, EIF4A2, EIF4E, EIF4G2, EIF4G3, EIF4H, EIF5, EIF5A, EIF6, ELAVL1, ELL, ELOVL2, ELOVL6, EMCN, EML6, ENAH, ENHO, ENO2, ENOPH1, ENPP2, ENTPD4, ENTPD6, EP300, EPB41L1, EPB41L3, EPB41L4B, EPCIP, EPHA7, EPHB3, EPHB4, EPHX2, EPM2A, EPN3, EPRS1, EPS8, EPSTI1, ERBB3, ERBB4, ERBIN, ERCC4, ERLIN2, ERMP1, ERP29, ESCO1, ESR1, ESR2, ETF1, ETFA, ETFB, ETNPPL, EVC2, EWSR1, EXOC3, EXOSC10, EXOSC3, EXOSC4, EZH1, EZR, F11R, FAAH, FAAP20, FADD, FAM117B, FAM120C, FAM131A, FAM131B, FAM171A1, FAM227A, FAM228B, FAM89A, FARSA, FAS, FASN, FASTKD1, FAT1, FBLL1, FBXO24, FCGR1A, FCGR2A, FCGR3A, FDFT1, FDX2, FERMT2, FGD1, FGD4, FGF2, FGFR3, FGGY, FGR, FH, FIBP, FIS1, FKBP4, FKBP8, FLNA, FLNB, FLNC, FLT1, FLT4, FMO4, FMR1, FN1, FNDC3A, FNDC4, FOS, FOSB, FOXE1, FOXJ1, FOXM1, FOXN3, FOXO1, FOXO3, FOXO4, FRAT1, FUT5, FUT8, FUT9, FXR1, FXR2, FYN, FZD1, FZD3, FZD4, FZD5, FZR1, G6PC3, GAA, GAB1, GAB2, GABBR1, GABBR2, GABRG1, GABRQ, GAD1, GAD2, GADD45A, GADD45B, GAL3ST1, GALNS, GALNT1, GALNT11, GALNT17, GALNT2, GALNT4, GALNT9, GAMT, GANC, GAP43, GAPDH, GAS2L3, GAS7, GASK1B, GATAD2B, GATC, GATD3, GBA1, GBA2, GCDH, GCLC, GCNT4, GCSH, GDA, GDI1, GFAP, GFOD1, GFOD2, GGCT, GGT1, GHR, GJA1, GJD2, GK, GLI2, GLI3, GLO1, GLS, GLUD1, GLUL, GLYCTK, GMNN, GMPPB, GMPS, GNA11, GNA12, GNA13, GNAI1, GNAI2, GNAI3, GNAO1, GNAQ, GNAS, GNAZ, GNB2, GNB3, GNG10, GNG11, GNG12, GNG2, GNG3, GNG4, GNG7, GNPDA1, GNPDA2, GNPTG, GOLGA8A, GOLGA8M, GOLIM4, GOLPH3L, GOLT1A, GOT2, GPAA1, GPAM, GPAT4, GPCPD1, GPD1L, GPHN, GPI, GPR162, GPR61, GPSM2, GPT2, GPX4, GPX8, GRAMD1B, GRAMD2B, GRB2, GRHPR, GRIA1, GRIA2, GRIN1, GRIN2A, GRIN2B, GRIN3A, GRIPAP1, GRK2, GRM1, GRM5, GRN, GSDMD, GSK3B, GSPT1, GSPT2, GSS, GSTA4, GSTM2, GSTO1, GSTP1, GSTT2B, GSTZ1, GTF2A1L, GTF2F1, GTF2H3, GTF3C4, GUCY1A1, GUCY1B1, GUCY2D, GUK1, GXYLT1, GYG1, GYS1, H2AZ2, H6PD, HAAO, HABP4, HACD2, HACD3, HACD4, HADHA, HAGH, HARS1, HAUS4, HAUS7, HCK, HCLS1, HEATR5A, HECA, HECTD2, HECW1, HEPH, HES4, HEXA, HHIP, HIBCH, HIF1A, HIGD1B, HIPK1, HIVEP2, HK1, HK3, HLA-DOA, HMBOX1, HMCES, HMGCL, HMGCLL1, HMGCR, HMGCS1, HNRNPA1, HNRNPU, HNRNPUL2, HOMER1, HOPX, HPCA, HPRT1, HPSE2, HRAS, HS6ST1, HS6ST3, HSD11B1L, HSD11B2, HSD17B12, HSD17B7, HSD17B8, HSD3B1, HSD3B2, HSDL2, HSP90AA1, HSP90AB1, HSPA4, HSPB2, HSPB3, HSPH1, HYAL2, ICA1, ICAM1, ICAM3, ICAM5, ID4, IDH2, IDH3A, IDH3B, IDH3G, IFI16, IFI44, IFI44L, IFNAR1, IFNAR2, IFT27, IFT70A, IGF1, IGF1R, IGF2, IGFBP5, IGSF8, IK, IKBKB, IL10RA, IL13RA1, IL15RA, IL17RD, IL18R1, IL18RAP, IL4R, IL6R, IL6ST, ILRUN, IMP3, IMPA1, IMPDH1, INO80D, INO80E, INPP4A, INPP4B, INPP5D, INPP5E, INPP5J, INPPL1, INSRR, INTS10, INTS7, IP6K1, IP6K2, IP6K3, IPMK, IPO9, IQCK, IQCN, IQGAP1, IQGAP2, IQGAP3, IRAK3, IRF3, IRF7, IRF9, IRS1, ISYNA1, ITGA2, ITGA2B, ITGA5, ITGA6, ITGA9, ITGAL, ITGB1, ITGB3, ITGB4, ITGB5, ITGB8, ITK, ITPK1, ITPKB, ITPKC, ITPR1, ITPR2, ITPR3, ITPRID2, ITSN1, IVD, JAK3, JAKMIP1, JAM3, JMJD4, JMJD7-PLA2G4B, JSRP1, KALRN, KAT2B, KAT6A, KAT8, KATNA1, KCNA2, KCNA6, KCNB1, KCNF1, KCNH1, KCNJ10, KCNJ2, KCNJ9, KCNK2, KCNMA1, KCNN2, KCNQ3, KCTD1, KCTD17, KCTD21, KDR, KDSR, KIAA1958, KIF17, KIF1B, KIF2A, KIF3A, KIF3C, KIF7, KIT, KLF4, KLHDC9, KLHL15, KLHL23, KMT2A, KMT2C, KMT2E, KMT5C, KRIT1, L1CAM, LAMA5, LAMB1, LAMB2, LAMC1, LAMTOR4, LAP3, LARP4B, LAT, LATS1, LATS2, LCOR, LDHB, LEMD2, LEPR, LEPROT, LGMN, LIAS, LIFR, LIMK1, LIMK2, LIMS1, LIN7B, LIX1, LPCAT2, LPL, LPXN, LRAT, LRCH3, LRP2, LRP5, LRP6, LRPAP1, LRRC8A, LRRCC1, LRRIQ1, LRTM2, LSM4, LTA4H, LURAP1, LUZP1, LY6H, LY96, LYPD8, LYPLA1, MAD1L1, MADD, MAF, MAGED1, MAGED2, MAGEE1, MAGI1, MAGT1, MALT1, MAN1A1, MAN1A2, MAN1B1, MAN2A2, MAOA, MAOB, MAP1LC3A, MAP2K1, MAP2K2, MAP2K3, MAP2K4, MAP3K1, MAP3K11, MAP3K2, MAP3K20, MAP3K3, MAP3K5, MAP3K7, MAP3K9, MAPK1, MAPK10, MAPK11, MAPK12, MAPK13, MAPK1IP1L, MAPK8IP1, MAPK8IP2, MAPK8IP3, MAPK9, MAPRE1, MAPRE2, MAPRE3, MARCHF7, MARF1, MARK3, MARVELD3, MASP1, MASP2, MAT2B, MATCAP1, MATK, MAVS, MAZ, MBD2, MBD5, MBOAT2, MCC, MCEE, MCMBP, MCRS1, MCUB, MDFIC, MDH1, MDH2, MDM2, ME2, ME3, MED13, MED27, MED8, MEF2A, MEF2C, MEF2D, MEGF10, MEGF9, MET, METTL4, MFN1, MFN2, MFSD11, MGAM, MGAT2, MGAT3, MGAT4A, MGAT5, MGAT5B, MGLL, MGST1, MGST3, MICOS13, MID1, MIF, MITF, MLF2, MLIP, MLLT3, MMAA, MMGT1, MMP14, MMP9, MMS22L, MOB1B, MOCS1, MOCS2, MOGS, MON1A, MPDZ, MPG, MRAS, MRPL28, MRPL30, MRPL41, MRPL55, MRPL9, MRPS18A, MRPS21, MRPS6, MRTO4, MSANTD1, MSANTD4, MSH3, MSI2, MSL1, MSL2, MSN, MT3, MTAP, MTHFD1L, MTHFD2, MTM1, MTMR12, MTMR2, MTMR4, MTMR6, MTMR7, MTOR, MTR, MUC5B, MXI1, MXRA7, MYADML2, MYBPC1, MYD88, MYG1, MYH10, MYH11, MYH14, MYH7B, MYH9, MYL12A, MYL5, MYL6, MYL6B, MYL9, MYO18B, MYO19, MYO6, MYT1L, MZT2B, NAA15, NAB1, NADK, NADK2, NADSYN1, NAE1, NAGA, NAMPT, NAPA, NARS1, NAT14, NAT16, NBEAL1, NCAPD3, NCBP1, NCBP2, NCDN, NCK1, NCOA1, NCOA3, NCOR1, NCR3LG1, NDNF, NDRG2, NDRG4, NDUFA1, NDUFA11, NDUFA13, NDUFA2, NDUFA6, NDUFA7, NDUFAB1, NDUFAF7, NDUFB7, NDUFB8, NDUFC2-KCTD14, NDUFS6, NDUFV1, NEB, NEBL, NECAB3, NECTIN1, NECTIN2, NEDD1, NEDD4, NEDD8, NEDD8-MDP1, NEFH, NEMF, NEMP1, NFATC1, NFATC4, NFIA, NFKB2, NFKBIA, NFKBIB, NGEF, NGFR, NIN, NIPAL2, NIT2, NLRP1, NLRP3, NMD3, NME1, NME1-NME2, NME2, NME4, NME7, NMNAT1, NMNAT2, NMT1, NOS1AP, NOS2, NOS3, NOSTRIN, NOXA1, NPAS3, NPHP3, NPIPB3, NPM2, NPNT, NPTX2, NPY1R, NR1D2, NR1H2, NR2C2, NR2F6, NR6A1, NRIP2, NRN1, NRSN1, NRSN2, NSUN3, NT5C, NT5C1B, NT5C3A, NT5C3B, NT5E, NTN3, NTRK2, NUCB1, NUCLEOLIN, NUDT12, NUDT6, NUP107, NUP133, NUP153, NUP214, NUP88, NUP98, NXF1, OAS2, OAT, OAZ1, OCA2, ODC1, ODR4, OFD1, OGDHL, OGT, OLFM1, OLFML1, OR2AK2, OR2L13, OR2L2, OR3A2, ORC2, OSBPL11, OSMR, OTUD4, OXCT1, P2RX6, P2RY1, P4HA1, P4HA2, P4HTM, PA2G4, PABPC1, PABPC4L, PADI2, PAFAH1B1, PAFAH1B2, PAFAH1B3, PAFAH2, PAIP1, PAK1, PAK2, PAK3, PAK4, PAK5, PAK6, PALLD, PALS1, PANK2, PANK4, PAPOLA, PAPOLG, PAQR3, PAQR8, PARD3, PARP14, PARVG, PAWR, PAX6, PBX1, PC, PCBP2, PCCA, PCCB, PCDH10, PCDH7, PCDH8, PCF11, PCNX2, PCSK1, PCYT1A, PCYT2, PDCD6, PDE10A, PDE1B, PDE1C, PDE4A, PDE4C, PDE4D, PDE6B, PDE7B, PDE8A, PDE8B, PDE9A, PDGFRB, PDHA1, PDHB, PDHX, PDK4, PDLIM5, PDS5A, PDXP, PDZD9, PEBP1, PEDS1-UBE2V1, PELI3, PEX11A, PEX11G, PFAS, PFDN6, PFKFB2, PFKFB3, PFKFB4, PFKL, PFKM, PFKP, PFN1, PFN2, PGA5, PGAM1, PGAP2, PGAP3, PGK1, PGM2, PGM2L1, PGM3, PGS1, PHAX, PHB2, PHF11, PHKA2, PHKB, PHKG1, PHKG2, PHYHIP, PI4K2A, PI4KA, PI4KB, PIGA, PIGF, PIGN, PIGQ, PIH1D1, PIK3C2A, PIK3C2B, PIK3C3, PIK3CA, PIK3CB, PIK3CG, PIK3R1, PIK3R2, PIK3R3, PIK3R5, PIN1, PIP4K2A, PIP4K2B, PIP4K2C, PIP4P2, PIP5K1B, PIP5K1C, PIPOX, PISD, PKM, PKN2, PLA2G12A, PLA2G4B, PLA2G6, PLCB1, PLCB3, PLCB4, PLCD3, PLCE1, PLCG1, PLCG2, PLCH2, PLD1, PLD2, PLD3, PLD4, PLEKHF2, PLK1, PLN, PLOD1, PLOD2, PLOD3, PLPP2, PLPP3, PLXNA1, PLXNA2, PLXNA3, PLXNA4, PLXNB1, PLXNB2, PLXNB3, PM20D2, PMM2, PNKD, PNMA3, PNMA5, PNMA6A, PNP, PNPLA2, PNPLA4, PNPLA6, PNPLA7, PODXL2, POFUT3, POGLUT3, POLD1, POLDIP2, POLE3, POLG, POLR1A, POLR1E, POLR1F, POLR2B, POLR2E, POLR2F, POLR2I, POLR2J3, POLR2K, POLR3B, POLR3F, POLR3G, POLR3H, POMT1, POP7, POU3F2, PPARA, PPEF1, PPID, PPIP5K1, PPIP5K2, PPP1CB, PPP1CC, PPP1R12A, PPP1R12C, PPP1R1A, PPP1R1B, PPP1R1C, PPP1R3B, PPP1R3E, PPP1R3F, PPP2CA, PPP2R1A, PPP2R1B, PPP2R2A, PPP2R2B, PPP2R2C, PPP2R5A, PPP2R5E, PPP3CB, PPP3R1, PPT2, PRDM1, PRDM2, PRDM6, PRDX2, PRDX5, PRELID1, PRELP, PREX1, PREX2, PRICKLE2, PRKAA1, PRKAA2, PRKAB1, PRKAB2, PRKACA, PRKACB, PRKAG1, PRKAR1B, PRKCB, PRKCE, PRKCG, PRKCQ, PRKCZ, PRKD3, PRKG1, PRKRIP1, PRMT1, PRMT2, PRMT8, PRPF6, PRPS1, PRSS55, PRTG, PSAP, PSG11, PSG6, PSMA3, PSMA7, PSMB1, PSMC3, PSMC5, PSMD11, PSMD3, PSMD4, PSMD8, PSME3, PSME3IP1, PSPH, PTAFR, PTBP3, PTCD1, PTCH1, PTCH2, PTDSS2, PTEN, PTGES2, PTGES3, PTGES3L-AARSD1, PTGS1, PTK2, PTK2B, PTPA, PTPN11, PTPN21, PTPN5, PTPN7, PTPRB, PTPRN, PTPRZ1, PTS, PURA, PVR, PXN, PYCR2, PYCR3, PYGB, PYGL, PYGM, PYGO1, QDPR, QSER1, QSOX1, QSOX2, RAB15, RAB21, RAB31, RAB37, RAB3A, RABEPK, RAC1, RACK1, RAD50, RALGDS, RAN, RANBP2, RANBP3L, RANGAP1, RAP1A, RAP1B, RAPGEF1, RAPGEF2, RAPGEF3, RAPGEF4, RAPGEF5, RARS1, RARS2, RASA2, RASD1, RASGEF1A, RASGRF1, RASGRF2, RASGRP4, RASL10A, RASSF3, RASSF8, RAVER2, RB1, RB1CC1, RBBP8, RBL2, RBM10, RBM12B, RBMX2, RC3H1, RDH11, RELA, RELL2, RELN, RESF1, REST, RET, RETSAT, REV3L, RFTN2, RFX5, RFX7, RGL2, RGMB, RGPD2, RGPD4, RGPD5, RGPD8, RGS2, RHBDD2, RHBDL1, RHEB, RHOA, RHOBTB3, RICTOR, RIDA, RIIAD1, RIMOC1, RIMS1, RIMS2, RIMS3, RIPOR3, RITA1, RMND5A, RNASE4, RNF103, RNF112, RNF114, RNF130, RNF152, RNF169, RNF181, RNF187, RNF215, RNF31, RNPS1, ROBO2, ROCK1, ROCK2, ROMO1, ROS1, RPE, RPH3A, RPRM, RPS6KA1, RPS6KA4, RPS6KA6, RPS6KB1, RPS6KB2, RPTOR, RRM1, RRM2B, RTL1, RTL8C, RTL9, RTP1, RUNX1, RUNX1T1, RUSF1, RXRB, S100B, SAMD14, SAMD9, SAMD9L, SAP18, SAR1A, SARDH, SAT1, SATB2, SBF2, SC5D, SCAF11, SCAMP5, SCFD2, SCG2, SCLT1, SCN1B, SCN3B, SCP2, SCRN1, SCRN2, SDCCAG8, SDHA, SDHAF1, SDHB, SDHD, SDIM1, SDSL, SEC23A, SEC24A, SEC24B, SEC24C, SEC24D, SEC31A, SEC31B, SELENOI, SEMA4F, SENP6, SERGEF, SESN1, SESN3, SETD1A, SETD3, SETD6, SETDB2, SEZ6L, SEZ6L2, SF3B3, SFMBT2, SFT2D2, SGK1, SGK2, SGK3, SGMS2, SGPP1, SH2B1, SH2D5, SH3BP1, SH3BP2, SH3BP5L, SH3GLB1, SHANK1, SHANK2, SHC1, SHC2, SHC4, SHD, SHF, SHISA9, SHMT2, SHOC2, SHROOM1, SHROOM2, SHROOM4, SIPA1, SIPA1L1, SIRAL1, SIRT1, SIRT5, SKA2, SLC12A5, SLC16A9, SLC18B1, SLC1A3, SLC1A6, SLC22A9, SLC25A10, SLC25A11, SLC25A16, SLC25A20, SLC25A26, SLC25A3, SLC25A45, SLC2A12, SLC30A7, SLC32A1, SLC33A2, SLC35E4, SLC35F5, SLC35G2, SLC39A12, SLC39A3, SLC40A1, SLC41A1, SLC4A4, SLC52A1, SLC5A2, SLC66A2, SLC6A17, SLC7A11, SLC9A1, SLC9A9, SLCO3A1, SLITRK1, SMAD2, SMAD4, SMAD5, SMAD6, SMAP2, SMC5, SMG1, SMG5, SMG6, SMG7, SMNDC1, SMO, SMOX, SMPD3, SMPD4, SMURF1, SNAP23, SNAP25, SNAP47, SNCB, SNRNP25, SNRNP48, SNTB1, SNTG2, SNX15, SNX17, SNX18, SNX27, SOAT1, SOCS3, SOCS4, SORCS1, SORT1, SOS1, SOS2, SOWAHB, SOX2, SOX6, SP1, SPAG16, SPARC, SPARCL1, SPCS1, SPEN, SPG11, SPHK2, SPI1, SPOCK1, SPON2, SPPL2A, SPPL3, SPR, SPTAN1, SPTLC3, SPX, SQSTM1, SRC, SRGAP3, SRPRA, SRSF1, SRSF10, SRSF2, SRSF6, SRSF7, SSH1, SSH2, SSH3, SST, SSX2IP, ST3GAL2, ST3GAL3, ST3GAL5, ST6GALNAC3, ST6GALNAC6, ST8SIA4, ST8SIA6, STAG1, STAT1, STAT3, STAT4, STAT5A, STAT5B, STAT6, STING1, STIP1, STK17B, STK3, STK33, STK38, STMN4, STOML1, STOX1, STX1A, STX1B, STX3, STXBP1, SUCLA2, SUCLG1, SUCLG2, SUFU, SUGT1, SULT1C4, SUMO1, SUMO2, SUPT20H, SUPT3H, SUSD6, SUV39H2, SWAP70, SYCP3, SYK, SYN1, SYNE2, SYNJ1, SYNJ2, SYT12, SYT5, TAB1, TAC1, TAF9, TAMALIN, TANC2, TANK, TAS2R5, TASOR2, TASP1, TBC1D30, TBC1D31, TBCB, TBK1, TBL1XR1, TBX3, TBXAS1, TCF7, TCF7L2, TCP11L1, TDO2, TEAD1, TEAD2, TEK, TELO2, TENM2, TENT4B, TESC, TGFB1, TGFB2, TGFBR1, TGFBR2, TGFBR3, TGFBR3L, TGOLN2, THAP10, THAP2, THBS1, THOC1, THOC2, THOC5, THOC7, THOP1, THRB, THTPA, THY1, TIMELESS, TIMM13, TIMP2, TIMP3, TJP1, TJP2, TJP3, TKFC, TKT, TLN1, TLN2, TLR4, TLR7, TLR9, TMA7, TMED10, TMEM100, TMEM123, TMEM130, TMEM132D, TMEM141, TMEM151A, TMEM156, TMEM170A, TMEM191C, TMEM209, TMEM222, TMEM25, TMEM268, TMEM45A, TMEM47, TMEM59L, TMEM64, TMEM86B, TMEM9, TMF1, TMOD3, TMSB10, TMSB4X, TMT1A, TNFRSF10A, TNFRSF10B, TNFRSF10D, TNFRSF14, TNFRSF1A, TNFSF10, TNRC6B, TOB1, TOB2, TOP1, TOPBP1, TP53INP1, TPI1, TPM2, TPM4, TPP1, TRAF2, TRAF3, TRAF6, TRAK2, TRAP1, TRAPPC2L, TRAPPC4, TRAPPC5, TRDN, TRIM34, TRIM45, TRIM6-TRIM34, TRIM69, TRIP4, TRMT112, TRMT13, TRPC1, TRPS1, TRUB2, TSC1, TSC2, TSPAN7, TSR2, TUBA1A, TUBA1B, TUBA1C, TUBA4A, TUBA8, TUBB, TUBB2A, TUBB2B, TUBB3, TUBB4A, TUBB6, TUBGCP4, TUG1, TUT4, TWF2, TXN, TXNL4A, TYK2, TYMP, TYMS, TYW3, U2SURP, UBE2I, UBE2R2, UBE2V1, UBE2Z, UBN1, UBN2, UBQLN2, UBQLN4, UBXN2A, UBXN2B, UBXN6, UBXN7, UCK2, UCKL1, UGCG, UGGT1, UGP2, UGT8, UNC119B, UNC13A, UNC5A, UNC5B, UNC5C, UNC5D, UNC79, UNC80, UPB1, UPF1, UQCC4, UQCR10, UQCR11, URGCP, USF1, USP22, USP3, USP43, USP5, USP53, UTRN, VASP, VAV1, VCAN, VCL, VEGFA, VGF, VMA12, VPS16, VPS18, VPS25, VPS39, VPS4A, VWA5B2, VWA8, WAC, WASF1, WASF2, WASF3, WASL, WBP11, WBP1L, WDFY3, WDR11, WDR37, WDR49, WDR62, WDR74, WDR88, WFIKKN1, WIPF3, WIPI2, WNT10B, WNT2, WSCD2, WWP1, WWTR1, XBP1, XIAP, XPO1, XPOT, YAP1, YBX3, YES1, YJEFN3, YWHAB, YWHAE, YWHAG, YWHAH, YWHAQ, YWHAZ, YY1, ZAP70, ZBED6, ZBTB22, ZBTB38, ZBTB47, ZC3H11A, ZC3H12B, ZC3H12C, ZC4H2, ZDHHC23, ZFAND4, ZFC3H1, ZFP3, ZFP36L1, ZFPM2, ZFTA, ZFX, ZFYVE16, ZFYVE9, ZHX1, ZIM2, ZMYM4, ZMYM5, ZNF117, ZNF28, ZNF280B, ZNF320, ZNF385B, ZNF398, ZNF410, ZNF471, ZNF48, ZNF490, ZNF507, ZNF518B, ZNF551, ZNF561, ZNF586, ZNF622, ZNF701, ZNF704, ZNF706, ZNF710, ZNF730, ZNF766, ZNF81, ZNF813, ZNF816, ZNF846, ZNF853, ZSCAN30, ZYX

Column: 41467_2020_17405_MOESM6_ESM.xlsx-Protein_BN-Unnamed_1
Caption: The GCN was comprised of 24,865 genes and 29 modules (Fig. 1b, Supplementary Data **3**)  Supplementary Data 3
Genes (1135): A2M, AAK1, ABAT, ABHD11, ABHD12, ABHD16A, ABLIM2, ABR, ACADM, ACADS, ACBD7, ACO2, ACOT2, ACOT7, ACOX1, ACP1, ACTBL2, ACTC1, ACTG1, ACTN2, ACTN4, ACYP1, ADAM23, ADCY2, ADD1, ADD2, ADD3, ADGRL3, ADH5, ADIRF, ADRM1, AGAP2, AGK, AGL, AGPS, AGT, AHCYL1, AHNAK, AIP, AK1, AK2, AKAP12, AKR1B1, AKR7A2, ALB, ALDH2, ALDH5A1, ALDH7A1, ALDOA, ALDOC, ANK2, ANK3, ANKFY1, ANKRD29, ANKS1B, ANLN, ANXA1, ANXA2, ANXA4, ANXA5, ANXA6, AP1B1, AP1M1, AP2A1, AP2A2, AP2B1, AP2S1, AP3B2, AP3D1, API5, APOA1, APOOL, APP, APPL1, ARCN1, ARF4, ARF5, ARF6, ARFGAP1, ARFIP2, ARHGAP23, ARHGAP44, ARHGEF2, ARMC1, ARPC4, ASAH1, ASRGL1, ATL1, ATP1A1, ATP1A2, ATP1A3, ATP1B1, ATP2A2, ATP2B1, ATP2B2, ATP2B3, ATP2B4, ATP5F1A, ATP5F1B, ATP5F1C, ATP5F1D, ATP5IF1, ATP5MG, ATP5PF, ATP5PO, ATP6AP1, ATP6V0A1, ATP6V0D1, ATP6V1A, ATP6V1B2, ATP6V1D, ATP6V1F, ATP6V1G2, ATP6V1H, ATP8A1, B2M, BASP1, BCAP31, BCAS1, BCAT1, BCKDHB, BDH2, BGN, BID, BIN1, BLVRB, BOLA2, BPHL, BRCC3, BSG, C11orf58, C2CD2L, C3, CA1, CAB39L, CACYBP, CADM2, CADM3, CADM4, CADPS, CALB1, CALM1, CALR, CAMK2B, CAMKK2, CAMKV, CAMLG, CAND1, CAND2, CANX, CAP1, CAP2, CAPG, CAPN1, CAPN2, CAPN5, CAPS, CAPZB, CARM1, CAT, CAV1, CBR1, CBS, CBX3, CCAR2, CCDC47, CCT2, CCT3, CCT4, CCT5, CD200, CD44, CD9, CD99, CDC42, CDC42EP4, CDC50A, CDH13, CEND1, CEP170B, CHCHD6, CHGA, CHGB, CHID1, CIRBP, CISD2, CIT, CKB, CKMT1A, CLASP1, CLASP2, CLIC1, CLIC4, CLIP1, CLIP2, CLPTM1, CLSTN1, CLTA, CLTB, CLTC, CLU, CMBL, CMTM4, CNDP2, CNKSR2, CNN3, CNP, CNPY2, CNTN1, CNTNAP1, CNTNAP2, COA6, COASY, COL14A1, COL1A2, COL4A2, COL6A1, COL6A3, COMMD2, COMT, COPS2, COPS4, COPS6, COPS7B, COQ6, CORO1A, CORO1B, COX5A, COX6A1, COX6C, COX7A2, COX7A2L, CPLX2, CPNE1, CPT2, CRABP1, CRACDL, CRAT, CRK, CRMP1, CRYAB, CRYL1, CRYM, CRYZ, CS, CSNK2A1, CSRP1, CST3, CSTB, CTBP1, CTNNA2, CTNND1, CTSD, CTTN, CUL2, CUL5, CUTA, CYB5R1, CYB5R3, CYBRD1, CYC1, CYFIP2, CYTH3, D2HGDH, DAAM1, DARS1, DBN1, DBNL, DCTN1, DDAH2, DDRGK1, DDT, DDX17, DENR, DGKB, DGLUCY, DHX30, DIRAS1, DLAT, DLD, DLG3, DLG4, DLGAP1, DLST, DMAC2L, DMTN, DMXL2, DNAJA1, DNAJB2, DNAJC6, DNM1, DNM1L, DNM2, DNM3, DOCK3, DOCK4, DPM1, DPP6, DPP7, DPYSL2, DPYSL3, DPYSL5, DR1, DYNC1H1, DYNC1I1, DYNLL1, DYNLRB1, ECH1, ECHS1, ECI1, ECI2, EDF1, EEF1A1, EEF1A2, EEF1G, EEF2, EFHD2, EFR3B, EHD3, EIF2S1, EIF2S3, EIF3E, EIF3F, EIF4B, EIF4G2, EIF4H, EIPR1, ELOB, ELOC, EMC1, ENO1, ENOPH1, ENSA, EPB41L1, EPB41L2, EPB41L3, EPDR1, EPHX1, EPHX2, EPN1, ERLIN2, ERMN, ERO1A, ERP29, ETFA, ETFB, ETHE1, EWSR1, EXOC2, EXOC6B, EXOC7, EZR, FABP3, FAHD2A, FAIM2, FAM114A2, FAM162A, FARSA, FASN, FBXL16, FBXL18, FBXO44, FDXR, FGA, FGB, FGG, FH, FHIT, FHL1, FIS1, FKBP4, FLNA, FLOT2, FMC1-LUC7L2, FMNL2, FSCN1, FSD1L, FTL, FUNDC1, FUNDC2, FUS, FYN, G3BP2, GABARAPL1, GABBR1, GABBR2, GABRB2, GAMT, GANAB, GAP43, GAPDH, GART, GAS7, GATD1, GCN1, GDA, GDAP1, GDAP1L1, GDI1, GFAP, GFRA2, GGCT, GGT5, GIPC1, GJA1, GLIPR2, GLOD4, GLRX, GLS, GLUL, GMPR, GMPS, GNA13, GNAO1, GNAS, GNAZ, GNB1, GNB2, GNB3, GNB5, GNG10, GNG12, GNG5, GNG7, GNL1, GOLPH3, GOSR2, GOT1, GOT2, GPI, GPR158, GPRC5B, GPX4, GRB2, GRHPR, GRIA2, GRIA4, GRIPAP1, GRK2, GRSF1, GSDME, GSK3B, GSN, GSR, GSTM2, GSTO1, GSTP1, GSTT2B, GSTZ1, H1-10, H1-4, H2BC14, H2BC21, H3-3B, H4C1, HACD3, HADH, HADHA, HAPLN4, HBA2, HBB, HBD, HDHD3, HDLBP, HECTD4, HEPACAM, HIBCH, HINT2, HINT3, HK1, HMGB1, HMGB2, HMGN2, HNRNPA2B1, HNRNPC, HNRNPDL, HNRNPH2, HNRNPK, HNRNPM, HNRNPR, HNRNPU, HOMER1, HPCAL1, HPRT1, HPX, HSDL2, HSP90AA1, HSP90AB1, HSPA12A, HSPA1B, HSPA2, HSPA4, HSPA5, HSPA8, HSPA9, HSPB1, HSPB6, HSPD1, HSPE1, HSPG2, HSPH1, HYOU1, IAH1, IDH1, IDH2, IDH3A, IDH3B, IDH3G, IGSF21, ILF2, ILF3, IMMT, IMPA1, INA, INPP1, INPP5A, IPO5, IPO9, IQSEC1, ISOC2, ITFG1, ITPA, ITPR1, IVD, JAM3, JPT1, KBTBD11, KCMF1, KCTD12, KCTD16, KIAA0513, KIF21A, KIF2A, KIF5C, KIFBP, KPNB1, KRT1, KRT10, KRT2, KTN1, LAMA5, LAMB2, LAMC1, LARP1, LASP1, LCMT1, LCP1, LDHA, LDHB, LETM1, LGI1, LIN7C, LINGO1, LIPE, LLGL1, LMNA, LMNB2, LONP1, LRP1, LRPPRC, LRRC47, LSAMP, LSM8, LTA4H, LYPLA1, LYPLA2, LZIC, M6PR, MACF1, MACROD1, MAG, MAL2, MAOB, MAP1A, MAP1B, MAP1LC3A, MAP2, MAP2K1, MAP2K4, MAP4, MAP6, MAP7D1, MAPK1, MAPK10, MAPK3, MAPRE1, MAPRE3, MAPT, MARCKSL1, MAT2A, MATR3, MBP, MCCC1, MDH1, ME2, ME3, MESD, MGLL, MGST3, MLC1, MMAB, MOG, MPC1, MPP2, MPV17, MSN, MT-CO2, MT-CO3, MT-ND1, MT-ND4, MT-ND5, MT2A, MT3, MTCH1, MTCL3, MTMR1, MTSS2, MXRA7, MYADM, MYH14, MYH9, MYL12A, MYO18A, MYO5A, NAE1, NAMPT, NANS, NAPA, NAPB, NARS1, NAXD, NAXE, NCALD, NCAM1, NCAM2, NCAN, NCDN, NCEH1, NCKAP1, NCLN, NCS1, NDRG1, NDRG2, NDRG3, NDUFA10, NDUFA11, NDUFA12, NDUFA13, NDUFA2, NDUFA6, NDUFA7, NDUFA8, NDUFA9, NDUFAB1, NDUFB10, NDUFB11, NDUFB4, NDUFB5, NDUFB7, NDUFB8, NDUFB9, NDUFC2, NDUFS1, NDUFS2, NDUFS3, NDUFS7, NDUFS8, NDUFV1, NDUFV2, NEBL, NECAB1, NECAP1, NEFH, NEFL, NEFM, NEGR1, NF1, NFASC, NFS1, NGEF, NHERF1, NID1, NIPSNAP1, NIPSNAP3A, NIT2, NME1, NME3, NNT, NONO, NOP56, NOVA1, NPEPPS, NPTX1, NQO2, NRBP1, NRCAM, NRGN, NRXN3, NSF, NSFL1C, NT5C, NUCKS1, NUCLEOLIN, NUDC, NUDT21, NUDT3, NUP62, OCIAD1, OGDH, OGT, OLFM1, OMG, OPA1, OPALIN, OPCML, ORM1, OXCT1, OXR1, PACSIN1, PADI2, PAFAH1B2, PAFAH1B3, PAK1, PALM2AKAP2, PCBD1, PCCA, PCCB, PCDH9, PCLO, PCSK1N, PCYOX1L, PDAP1, PDCD5, PDCD6, PDE2A, PDHA1, PDHB, PDHX, PDIA3, PDIA6, PDLIM5, PDP1, PDXP, PEA15, PEBP1, PEPD, PEX11B, PFAS, PFKP, PGAM1, PGAM2, PGAM5, PGK1, PGRMC1, PHACTR1, PHB1, PHB2, PHGDH, PHPT1, PHYHIP, PIK3R1, PIK3R4, PIN1, PIP4K2A, PIP4K2B, PITHD1, PKM, PLAA, PLCB1, PLCD1, PLEC, PLEKHB1, PLP1, PLPP3, PLXNA4, PLXNB1, PLXNB2, PNPLA6, PON2, PPA1, PPIA, PPID, PPM1B, PPM1F, PPME1, PPP1CC, PPP1R2, PPP1R9B, PPP2CA, PPP2CB, PPP2R1A, PPP2R5D, PPP3CB, PPP3R1, PPP5C, PPP6C, PRCP, PRDX1, PRDX2, PRDX3, PRDX5, PRDX6, PRKAR1A, PRKAR2A, PRKCA, PRKCB, PRKCE, PRKDC, PRKRA, PRNP, PRPF8, PRRT2, PSAP, PSAT1, PSIP1, PSMA4, PSMA5, PSMA7, PSMB3, PSMB5, PSMC2, PSMC3, PSMC4, PSMC5, PSMC6, PSMD1, PSMD11, PSMD2, PSMD4, PSMD5, PSME2, PTGES2, PTGR2, PTK2B, PTMA, PTMS, PTPRA, PTPRE, PTPRN, PUDP, PURA, PYGB, PYGM, QKI, RAB10, RAB14, RAB18, RAB1A, RAB2A, RAB39B, RAB3A, RAB3D, RAB5A, RAB6A, RAB7A, RAB8A, RAB8B, RAB9B, RABGGTA, RACK1, RALA, RANBP1, RANGAP1, RAP1GDS1, RAP2B, RAPGEF2, RAPGEF4, RASGRF2, RBFOX2, RBM14, RBMX, RBP1, RCN2, RDH13, RDX, REEP5, RELCH, RFK, RFTN1, RHOA, RHOG, RIDA, RMND1, ROGDI, RPH3A, RPL10A, RPL13, RPL15, RPL19, RPL21, RPL22, RPL23A, RPL27A, RPL28, RPL29, RPL3, RPL30, RPL34, RPL4, RPL5, RPL6, RPL7, RPL7A, RPLP0, RPLP1, RPN1, RPS11, RPS13, RPS15, RPS19, RPS20, RPS23, RPS27A, RPS3A, RPS4X, RPS7, RPS8, RPS9, RPSA, RRBP1, RTN1, RTN3, RTN4, RTRAF, RUFY3, RUSF1, RUVBL2, RYR2, S100A11, S100A16, S100A4, S100A6, S100B, SACM1L, SAMHD1, SAMM50, SBDS, SBF1, SCAI, SCG2, SDHA, SDHB, SDR39U1, SEC13, SEC31A, SEH1L, SELENBP1, SERBP1, SERINC1, SERPINA1, SERPINA3, SERPINB6, SERPINF1, SFPQ, SFXN1, SGIP1, SGTA, SGTB, SH3BGRL, SH3BGRL3, SH3GL2, SH3GLB2, SHANK3, SHTN1, SIRPA, SIRT2, SKIC8, SLC12A5, SLC1A2, SLC1A3, SLC25A1, SLC25A11, SLC25A12, SLC25A22, SLC25A25, SLC25A3, SLC25A4, SLC25A46, SLC25A6, SLC30A3, SLC3A2, SLC4A1, SLC6A11, SLC7A14, SLC7A5, SMS, SNAP25, SNAP91, SNAPIN, SNCB, SNCG, SNRPD1, SNTB1, SNX5, SNX6, SOD2, SORBS1, SPART, SPCS2, SPTAN1, SPTBN1, SPTBN2, SRGAP2, SRI, SRP54, SRR, SRSF1, SRSF3, SRSF4, STAM, STK24, STMN1, STMN2, STOM, STX12, STX1A, STX1B, STXBP1, SUCLA2, SUCLG1, SULT4A1, SURF4, SV2A, SYN1, SYN2, SYN3, SYNCRIP, SYNE1, SYNGAP1, SYNJ1, SYNPO, SYNPR, SYP, SYT1, SYT12, SYT7, TAGLN, TAGLN3, TALDO1, TBCD, TBCE, TCEAL5, TCP1, TCP11L1, TECPR1, THY1, TIMM44, TJP1, TK2, TLN1, TMED7-TICAM2, TMEM33, TMLHE, TMX4, TNPO3, TNR, TOM1L2, TOMM70, TPI1, TPM1, TPM2, TPM3, TPP1, TPPP, TPPP3, TPR, TRA2B, TRAP1, TRIM23, TRIM3, TRIO, TSC2, TTYH3, TUBA1A, TUBA1B, TUBA4A, TUBAL3, TUBB, TUBB2B, TUBB3, TUBB4A, TUBB4B, TUBB8, TUFM, TXNRD2, UBA1, UBA3, UBE2L3, UBE2O, UBE2V1, UBR4, UCHL3, UCHL5, UFL1, UFM1, UGGT1, UGP2, UQCR11, UQCRC1, UQCRC2, UQCRFS1, UQCRQ, UROD, USP14, USP9X, VAC14, VAMP1, VAMP2, VAPB, VCL, VCP, VDAC2, VGF, VIM, VPS16, VPS18, VPS26B, VPS35, VPS4B, VPS53, WARS1, WDFY1, WDR1, WDR11, WDR47, WDR7, WIPI2, XPO1, XRCC5, YKT6, YWHAE, YWHAG, YWHAH, YWHAQ, YWHAZ
